Gene lists read by software from the paper's tables and supplementary files (Rummagene). Names were converted to human gene symbols, whatever the organism studied; row order is not kept.

Genes (7): C5, C6, C7, CD2, CD4, CD6, SLC25A5
Column: PHY2-12-e16099.nxml-TABLE_7-NLI

Paper: PMC11176742
